Paper: PMC3422315
Gene lists read by software from the paper's tables and supplementary files (Rummagene). Names were converted to human gene symbols, whatever the organism studied; row order is not kept.

Column: pone.0043227.s013.xlsx-Sheet1-Table_S10_A-to-I_RNA_editing_frequency_of_29_editing_sites_from_19_genes_in_normal_pH_pH_6_1_and_low_pH_pH_6_1_samples; pone.0043227.s010.xlsx-Sheet1-Table_S7_A-to-I_RNA_editing_frequency_of_29_editing_sites_from_19_genes_in_normal_and_psychiatric_diseases_patients_excluding_8_low_pH_samples; pone.0043227.s009.xlsx-Sheet1-Table_S6_A-to-I_RNA_editing_frequency_of_29_editing_sites_from_19_genes_in_normal_and_psychiatric_disease_patients
Caption: a statistically significant difference between the two subgroups (paired t-test, p<0.001) (Fig. 3C and **Table S10**)  A-to-I RNA editing frequency (%) of 29 editing sites from 19 genes in normal pH (pH >6.1) and low pH (pH <6.1) samples. RNA editing frequency is presented as mean, expressed as a percentage of the total population of transcripts, ± SEM. Data were analyzed by t-test with Benjamini–Hochberg correction for multiple comparisons using a P value of 0.05 as criterion of statistical significance. The significant differences between the control group and other groups are shown by asterisks (*p<0.05; **p<0.01).(XLSX)  Click here for additional data file
Genes (18): AZIN1, CCNI, CRB2, CYFIP2, FLNA, FLNB, GLI1, GRIA2, GRIA3, GRIA4, GRIK1, GRIK2, IGFBP7, KCNA1, KCNJ6, KCNMA1, TRO, TTLL3

Column: pone.0043227.s014.xlsx-Sheet1-Unnamed_1
Caption: product was submitted for Sanger sequencing. The primers used for amplification are listed in **Table S11**  The primers used in the study. All primers are in the 5′-to-3′ direction from left to right. One “barcode” (CAGCTA) was used to illustrate this set of primers. See Table S11 for all “barcodes” used in the study.(XLSX)  Click here for additional data file
Genes (89): ABLIM3, ACACB, AEBP1, AP4M1, APOH, APP, ATAD2, ATXN7, AZIN1, BIN1, BLCAP, C2CD2, CADPS, CAMKK2, CCNI, CFH, CLCN3, CRB2, CSE1L, CYFIP2, DNTTIP1, DYNC1H1, EGFR, FASN, FIS1, FLNA, FLNB, FRMD3, G6PC3, GABRA3, GALNT18, GLI1, GPBP1L1, GRIA2, GRIA3, GRIA4, GRIK1, GRIK2, HMCN1, HTR2C, HTR4, IGFBP7, INHBA, IVNS1ABP, KCNA1, KCNK9, KCNMA1, KCNQ5, KIF13A, KIF1A, KLHL2, MAP1A, MAP4K4, MED21, MEX3B, MLF1, MOV10, MPP1, MROH7, MYO5A, MYO9A, NCSTN, NEIL1, OS9, PALM2AKAP2, PTPRA, PTPRN2, RAD23A, RARA, RIC3, RNF220, RSU1, S100P, SIPA1L1, SLC22A8, SPSB3, SSR4, STRN4, TCEAL1, TLE3, TRIM46, TRO, TTLL3, USP4, USP47, VPS13D, WASHC4, ZBTB49, ZMYM1

Column: pone.0043227.s006.xlsx-Sheet1-Table_S3_RNA_editing_frequency_in_category_III_sites_with_0_08_A-to-I_RNA_editing_in_three_sets_of_normal_human_samples
Caption: coverage (Fig. 1B; for details of coverage for each site see Tables S1, S2, **S3**)  RNA editing frequency (%) in category III sites with <0.08% A-to-I RNA editing in three sets of normal human samples. RNA editing frequency is presented as the percentage of the total population of transcripts. Three independent sets of normal human samples were used in this study. The first is the cortex and cerebellum pooled from 10 normal humans; the second comprises one subject (ID: S343) with 5 different brain regions sampled (Stanley Medical Research Institute; SMRI) and the third is of 5 normal humans (ID:228-451, 228-612, 228-695, 229116, 244-079) and two brain regions, anterior temporal cortex (ATC) and right frontal cortex (RFC, Brodmann areas 8&9) (Human Brain Collection Core).(XLSX)  Click here for additional data file
Genes (60): ABLIM3, ACACB, AP4M1, APOH, APP, ATAD2, C2CD2, CADPS, CAMKK2, CFH, CLCN3, CSE1L, DNTTIP1, DYNC1H1, EGFR, FASN, FIS1, FRMD3, G6PC3, GALNT18, GPBP1L1, HMCN1, HTR4, INHBA, IVNS1ABP, KCNK9, KIF13A, KLHL2, MAP1A, MAP4K4, MED21, MEX3B, MLF1, MOV10, MPP1, MYO5A, MYO9A, NCSTN, OS9, PALM2AKAP2, PTPRA, RAD23A, RARA, RIC3, RNF220, S100P, SIPA1L1, SLC22A8, SPSB3, SSR4, STRN4, TCEAL1, TLE3, TRIM46, USP4, USP47, VPS13D, WASHC4, ZBTB49, ZMYM1

Column: pone.0043227.s004.xlsx-Sheet1-Table_S1_Category_I_RNA_editing_sites_with_1_A-to-I_RNA_editing_in_three_sets_of_normal_human_samples
Caption: a 10,000 read coverage (Fig. 1B; for details of coverage for each site see **Tables S1**)  Category I RNA editing sites with >1% A-to-I RNA editing in three sets of normal human samples. RNA editing frequency is presented as the percentage of the total population of transcripts. Three independent sets of normal human samples were used in this study. The first is the cortex and cerebellum pooled from 10 normal humans; the second comprises one subject (ID: S343) with 5 different brain regions sampled (Stanley Medical Research Institute; SMRI) and the third is of 5 normal humans (ID:228-451, 228-612, 228-695, 229116, 244-079) and two brain regions, anterior temporal cortex (ATC) and right frontal cortex (RFC, Brodmann areas 8&9) (Human Brain Collection Core). 11 new RNA editing sites are shown in red. The values of RNA editing frequency in the cerebellum, which were more than 1.5 fold different from the cortex, were highlighted.(XLSX)  Click here for additional data file
Genes (20): AZIN1, BLCAP, CCNI, CRB2, CYFIP2, FLNA, FLNB, GABRA3, GLI1, GRIA2, GRIA3, GRIA4, GRIK1, GRIK2, IGFBP7, KCNA1, KCNMA1, NEIL1, TRO, TTLL3
